Paper: PMC12457426
Source: Rummagene, which extracts columns of genes from supplementary tables. Genes are given as human symbols even where the study used another organism, and not in the table's order.

Column: Table1.xlsx-Table_1-Unnamed_1
Genes (568): INS, AGT, ERN2, DNAJC10, DIABLO, FHIT, CTNNA1, NBN, CDIP1, DAPK3, ENO1, SLC25A5, ZSWIM2, MAPK9, TRAF2, S100A9, OPA1, RRP8, RTL10, MIF, PAWR, BRCA1, DAPL1, PRDX2, CDKN2D, DAXX, ARL6IP5, STYXL1, CYLD, GNAI2, IGF1, LRRK2, RNF183, LCK, PSEN1, TNFRSF10C, IL6R, TGFBR1, SERPINE1, SFN, BAG5, CD70, PRKDC, P2RX4, TMBIM6, VDAC2, TRIB3, STK3, DYRK2, DAB2IP, IL12A, STX4, PSMD10, ITGAM, CAAP1, HMOX1, BCLAF1, SNW1, TICAM1, ITPRIP, PTPN1, PHLDA3, PPP3R1, IL1A, SFRP1, ATF4, POU4F1, MADD, CD28, GFRAL, DNM1L, AIFM1, NOS3, SIVA1, PDCD6, S100A8, PARP1, FGG, DAP, ATF3, RBCK1, TGFB2, COL2A1, ITPR1, STK24, APAF1, PTPMT1, BBC3, CAV1, MAEL, MSH6, YWHAG, RPS27L, NDUFA13, MFF, MAGEA3, ADORA1, NKX3-1, SHH, KITLG, SFPQ, BRSK2, TRAP1, SST, ANXA6, MCL1, CUL2, BNIP3L, KRT18, DAPK1, DAPK2, ZNF385B, DDIT4, CRADD, GSTP1, CDKN1A, PML, BCL2L10, GATA4, NACC2, PPIA, ELL3, PCGF2, RAF1, PTEN, STK25, BAG6, AVP, MAZ, TNFRSF12A, TCF7L2, BRCA2, FASTK, CSF2, INCA1, RPS6KB1, PELI3, RHOT2, CHCHD10, CHEK2, E2F1, FAIM, TMEM102, TFDP1, QARS1, PIH1D1, EYA1, USP28, BCL2L2, PLSCR3, DIDO1, DDX47, PRKN, CSNK2A2, BCL2L14, SSTR3, YWHAB, IVNS1ABP, UBB, COA8, PIAS4, CD14, IFI6, DNAJA1, RB1CC1, SH3RF1, VNN1, RPS7, NCK2, TP73, TERT, PARP2, CCK, EDA2R, EPHA2, HRAS, HIC1, ZNF205, TRADD, PSME3, BCL2, CUL3, BECN1, BCL2A1, FGFR3, CLU, PTH, PMAIP1, ERO1A, BCL2L1, MSX1, PLEKHF1, LGALS12, BCL2L12, YBX3, TMBIM1, THBS1, SRC, SIRT1, DDIAS, BAK1, CEBPB, SIAH2, GABARAP, HGF, SELENOK, HERPUD1, HIF1A, MOAP1, TNF, NOX1, AEN, XBP1, CUL4A, EPO, TRAF7, HSPA1A, FYN, GHITM, YAP1, TAF9B, ZC3HC1, NONO, CASP8, FGA, TMC8, PPARD, TMEM161A, PEA15, CASP1, CASP2, NOL3, ARHGEF2, GGCT, SELENOS, IL4, SOD1, UBE4B, IFNG, BDNF, ERN1, SCN2A, PHIP, NME5, DDX5, YWHAH, CD5, EP300, INHBB, NGF, FXN, RFFL, IL19, SNAI2, NANOS3, GCLM, ICAM1, PDK2, CTTN, RNF34, PLAGL2, SLC35F6, TPD52L1, TNFAIP3, BDKRB2, SENP1, GPX1, PIK3R1, NCK1, CUL5, PDPK1, TNFSF12, TFPT, TMEM109, HIPK1, GATA1, CD24, SGPL1, SOD2, ERP29, FADD, FAF1, MAP2K5, TP53, CD3E, ARMC10, DEDD2, STRADB, IFI16, TRAF1, PRKRA, YWHAE, CXCL12, CIDEB, NHERF1, BOK, GDNF, DEDD, JMY, BTK, PIDD1, MELK, MUC1, MKNK2, SNAI1, HNRNPK, ITGA6, PTTG1IP, TNFRSF1A, UBE2K, WDR35, LTBR, GSK3A, TOPORS, UACA, CSNK2A1, AR, TNFRSF1B, BCL3, IL33, AGTR2, PTPRC, DAP3, BMP4, PERP, TNFSF10, BCL2L11, LGALS3, CIB1, G0S2, BLOC1S2, POLB, PARK7, PPM1F, PYCARD, RPS3, PRKCA, PPP1CA, ACKR3, WWOX, IL1B, MLH1, ACVR1B, PDCD10, HSPA1B, APPL1, GZMB, FGFR1, TIMP3, FAM162A, NFATC4, TGFB1, PAK2, ITGAV, ZNF622, TP53BP2, PPP3CC, FAS, TAF9, P2RX7, RHOT1, MAPK8IP1, SHISA5, RNF186, AATF, RTKN2, RET, RPL26, HDAC1, PAK5, TRIAP1, CREB3, JUN, UBQLN1, PRELID1, YWHAQ, DBH, RPL11, GNAI3, E2F2, MAPK8, SERINC3, JAK2, PRODH, RELA, DELE1, TIMM50, NOC2L, PDX1, CTH, PLAUR, CASP10, ATP2A1, PDK1, TLR4, STK11, TYROBP, CD44, ARRB2, PPP1R13B, FBXW7, KDM1A, CASP8AP2, HTRA2, CREB3L1, ERCC6, TFDP2, NGFR, HYAL2, SFRP2, IL20RA, FASLG, IKBKE, ATP5IF1, ABL1, DDIT3, IL7, PF4, PDIA3, FSTL1, HIPK2, EIF2AK3, BAD, BCAP31, BID, UMOD, IL2, BMPR1B, MAPK7, PPP2R1B, PTGIS, AKT1, HRK, FAIM2, BMP5, EYA4, STK4, NR4A2, ATP2A3, TRIM39, ING2, FNIP2, HYOU1, MUL1, ZNF385A, PDCD5, EYA3, MAPK8IP2, BCL10, CRIP1, RIPK3, SYVN1, CD27, NLE1, HIP1, IFNB1, HMGB2, TLR3, MSH2, SCRT2, CUL1, WNT4, NFE2L2, HINT1, PPIF, CRH, URI1, CD38, TMEM117, RB1, FGB, LY96, SRPX, DPF2, FGF10, ZMYND11, TNFRSF25, FIGNL1, TNFRSF10A, NUPR1, UNC5B, SEPTIN4, MLLT11, CASP9, ATM, SCG2, SGPP1, MDM2, DEPTOR, TNFRSF10B, CASP4, IFI27L1, MPV17L, SORT1, DCC, IFI27L2, SMAD3, MYBBP1A, SP100, PTPN2, RNF41, MMP9, CCAR2, BAG3, RACK1, HIP1R, TXNDC12, BMF, NOG, PPP1R15A, MARCHF7, CFLAR, FBH1, IFI27, ERBB3, SKIL, FEM1B, FZD9, ING5, BIK, DDX3X, CD74, BAX, ITM2C, CYP1B1, KRT8, ACAA2, POU4F2, TRIM32, SIAH1, CHAC1, EYA2, HTT, GRINA, PINK1, TPT1, SGMS1, HSPB1, BNIP3, PRKCD, YWHAZ, TM2D1, MAP3K5, INHBA, MNT, TICAM2, P4HB, ZDHHC3, RIPK1, CASP3, GSKIP, ASAH2, NDUFS3, USP47, ACVR1, CX3CL1, CX3CR1, CTSC, CASP5, GSK3B, GSDME, NMT1, CASP12, GPER1, TMEM14A, TP63, FIS1, BIRC6

Column: Table1.xlsx-Table_1-Unnamed_2
Genes (51): CHMP4C, CHMP7, CYCS, CASP1, PLCG1, IL1B, TP63, NLRC4, GSDMC, CASP8, PYCARD, TIRAP, GSDMD, GZMB, BAK1, CHMP3, CHMP2B, TP53, NLRP1, NLRP3, GSDMA, TNF, CHMP6, NOD1, IRF2, ELANE, PJVK, CASP6, CASP3, NLRP7, HMGB1, AIM2, IL1A, GPX4, GSDME, NLRP2, NLRP6, PRKACA, CASP4, GSDMB, CHMP2A, BAX, NOD2, IL18, CASP9, IL6, CASP5, CHMP4B, SCAF11, CHMP4A, IRF1

Column: Table1.xlsx-Table_1-Unnamed_3
Genes (365): SREBF2, ATF6, TMEM39B, BAG3, PRKAG2, FOXK1, PRKD1, UVRAG, NLRP6, ERN1, SVIP, TEX264, HSPB1, RETREG1, IRGM, GPR137, MTOR, GNAI3, PIM2, GATA4, DNM1L, PRKAA1, ATP13A2, LGALS8, PIP4K2A, SNX6, UBA5, GPSM1, ATP6V1C2, FEZ2, PIK3C2A, DEPP1, IFI16, CSNK2A2, ADRA1A, FTL, BCL2, ATG2B, PRKN, PRKAB2, PHB2, TRIB3, FTH1, ATM, HERC1, CASP3, MFSD8, IFNG, DAP, USP13, FOXO3, SIRT2, ATP6V0D2, SQSTM1, ATP6V0A2, DDRGK1, TRIM5, VPS26A, PAFAH1B2, ZMPSTE24, TP53INP1, CTTN, UFM1, TRIML1, EEF1A1, PRKAA2, USP33, USP30, POLDIP2, NCOA4, USP36, ORMDL3, ATP6V1H, MAPK8, WDFY3, SH3GLB1, AUP1, ATP6V1E1, CASP1, SMG1, SLC38A9, ATP6V1B1, DDIT3, SPTLC2, BAD, EXOC7, ATP6V0E2, EIF4G2, OSBPL7, TRIM21, NRBP2, TMEM150B, DHRSX, ATG14, FBXW7, MTM1, TIGAR, NOD2, HTT, TRIM65, MTCL1, TBC1D25, MCL1, PIK3C3, ZC3H12A, DAPK1, CTSA, RETREG3, RRAGD, KAT8, UBQLN4, ERCC4, EXOC4, BNIP3, ABL2, LZTS1, TSC2, TFEB, VPS13C, LARP1, ATP6V1D, EXOC8, MET, TSPO, TRIM34, SYNPO2, TRIM22, KLHL22, RAB39B, GSK3A, SPTLC1, TRIM6, VPS13D, PRKAG3, SH3BP4, FYCO1, CLU, ATG5, MEFV, DAPK3, UBQLN1, TMEM150C, TRIM14, FEZ1, SCOC, UBQLN2, GPR137B, SESN1, CHMP4B, IL10, TOMM7, RRAGA, KIF25, MFN2, USP10, IL10RA, HTR2B, WASHC1, ELAPOR1, RHEB, BECN1, LAMP3, MT3, PIK3CA, EIF2AK4, CPTP, PIP4K2C, SESN2, MTCL3, MAPK3, PLK2, NPRL2, MAP1LC3A, GAPDH, ABL1, MAP3K7, CAPN1, HIF1A, STK11, FLCN, OPTN, RASIP1, PIP4K2B, CISD2, RUFY4, GOLGA2, KDM4A, RB1CC1, EPM2A, EXOC1, ATP6V1C1, VPS26B, SREBF1, ATP6V1B2, TMEM59, PIK3R2, RPTOR, GBA1, STING1, SMCR8, FOXK2, SIRT1, RAB3GAP1, TRIM27, CALCOCO2, MAPK15, CHMP4A, PLK3, RUBCN, DRAM1, LAMP2, ATG13, C9orf72, PRKACA, PARK7, ROCK1, RRAGB, TRIM8, UFL1, LRSAM1, NOD1, LAMTOR4, SEC22B, BCL2L11, SNCA, DAPL1, BOK, TLK2, ZKSCAN3, ATP6V0B, TP53INP2, HMOX1, TBK1, RNF41, EEF1A2, SNX5, SESN3, MAP1LC3B, LAMTOR1, AKT1, ATP6V1E2, SUPT5H, PHF23, NPC1, LAMTOR3, RALB, LAMTOR2, TPCN1, CLN3, DAPK2, MID2, RIPK2, IKBKG, TP53, MAPT, SCFD1, MLST8, LEP, PRKAB1, KLHL3, KAT5, PJVK, FBXL2, PLEKHF1, MTMR9, ATP6V0A1, RMC1, QSOX1, BMF, TSC1, NEDD4, RAB3GAP2, EP300, UFC1, FZD5, PIK3CB, VDAC1, ATP6V1G1, TAB3, ULK1, EIF4G1, ATP6V1G2, STBD1, FOXO1, WDR24, PRKAG1, MTCL2, TAB2, WDR81, TBC1D14, PINK1, CDC37, HMGB1, MTMR4, HUWE1, TMEM150A, LAMTOR5, ATP6V1A, HDAC6, ITPR1, TRIM38, HTRA2, FBXO7, SNRNP70, LEPR, MTDH, ATP6V0C, KDR, PTPN22, HGF, DEPDC5, TMEM39A, HSP90AA1, WDR6, GFAP, ACER2, CDK5, TRIM68, MTMR3, STUB1, TRIML2, WIPI2, TRIM13, UCHL1, RAB8A, ATG101, TPCN2, LACRT, GSK3B, AMBRA1, PSAP, STAT3, CDK5R1, RNF152, CLEC16A, KEAP1, VPS35, SNX32, ATP6V0E1, DRAM2, LAMP1, PYCARD, CAPNS1, MAP1LC3C, WDR41, NUPR1, ADRB2, TREM2, RRAGC, HAX1, ATG2A, ATP6V0D1, RAB7A, RNF5, BNIP3L, HSPA8, MTMR8, LRRK2, HSPB8, ATG7, IL4, CAMKK2, TICAM1, DCN, WAC

Column: Table1.xlsx-Table_1-Unnamed_4
Genes (219): ATP6V0B, AP3S1, ATP6V0C, AP3B2, VAMP8, HGS, AP3M1, GAA, GUSB, LAPTM5, SCARB2, ENTPD4, ATP6V0D1, CLN3, AP4S1, NCOA4, CTSS, SNX16, LAPTM4B, HMOX1, BTK, RUBCNL, CTSO, NAGLU, ZFYVE16, PIK3CD, SORT1, LAMP1, GATA2, PLA2G3, SLC17A5, LAMTOR1, KXD1, NAGPA, ARF1, FOXF1, CLNK, HYAL1, NEU1, IL4R, PIP4P1, AP4M1, VPS33B, CLN5, AP3M2, SQSTM1, DNASE2, PLEKHM2, PSAPL1, FUCA1, AP3D1, CTSF, AP1S1, CLTA, M6PR, AP1B1, LAMP3, ABCB9, ATP10B, SNX4, NEDD4, GNS, NDEL1, CLTB, GCC2, NPC1, CTSZ, SLC11A1, CTSA, IL4, HGSNAT, IGF2R, GGA2, SPAG9, MAP1LC3A, RAB34, CLTCL1, AP4E1, DEF8, TSLIG3A, ADGRE2, GAB2, KIT, ARL8B, PTGDR, MRGPRX2, ACP5, AP1M2, VPS33A, FTL, TCIRG1, LAT2, GNPTAB, GLA, RAB3A, DNASE2B, ACP2, CBL, LAT, CTSH, ATP6V0A1, TFEB, MFSD8, BORCS5, MILR1, CLTC, KIF1B, GALNS, SNAPIN, GGA3, SMPD1, ARSB, CTNS, CD300A, AP3B1, IDS, AP1G1, LAMP2, CTSL, CD63, PTGDS, AGA, NPC2, CLU, NR4A3, HDAC6, LGMN, CHGA, PIP4K2A, SGSH, ATP6V0D2, PLEKHM1, ARSA, FER, AP4B1, FGR, SLC11A2, CTSD, GGA1, PSAP, PIK3C3, FLCN, GBA1, LIPA, CTSK, CD164, STXBP1, STXBP2, CTSE, FERRY3, CD68, CTSW, MANBA, NAGA, PIK3CG, BLOC1S1, RAB7A, GNPTG, LAPTM4A, SORL1, MT3, NAPSA, FTH1, AP1S3, SYTL4, LGALS9, CTSG, SPHK2, ABCA2, IL13RA2, ATP13A2, CTSC, S100A13, SNAP23, TMEM106B, RAC2, CD84, HSPA8, AP1M1, IL13, PPT2, ATP6V0A4, CPLX2, PDPK1, VAMP7, AP3S2, GALC, MYH9, SYK, PIP4K2B, VPS4A, GLB1, HPS6, HEXA, BLOC1S2, UNC13D, LRRK2, ATP6V1H, AP1S2, ARSG, SUMF1, PLA2G15, TPP1, GM2A, HEXB, ASAH1, CTSB, LYN, ATP6V0A2, MAP6, FES, CTSV, IDUA, PPT1, MAN2B1, BLK, MCOLN1, ATP6AP1, BORCS6

Column: Table1.xlsx-Table_1-Unnamed_5
Genes (94): TYK2, JAK3, FAF1, IFNAR2, VPS4A, IFNB1, CAPN2, CHMP2A, STAT5B, EIF2AK2, IL33, CHMP2B, RNF31, RBCK1, CASP1, TRADD, VDAC2, BIRC3, STAT6, STAT2, IRF9, DNM1L, CYBB, STAT5A, TNFRSF1A, TRPM7, CHMP1A, FAS, BID, IFNGR2, CFLAR, HSP90AA1, CASP8, TNFRSF10B, TNF, BIRC2, TNFAIP3, JAK1, FTH1, AIFM1, SMPD1, SHARPIN, STAT1, PPID, FADD, CHMP4C, GLUD2, PGAM5, TLR3, VDAC1, TRAF5, NLRP3, SQSTM1, FTL, TICAM1, CAPN1, STAT3, TRAF2, MAPK8, MLKL, IL1B, IFNG, ALOX15, CAMK2B, JAK2, IL1A, PLA2G4A, CHMP6, RIPK3, TNFRSF10A, CYLD, PARP1, TLR4, ZBP1, HMGB1, FASLG, XIAP, CHMP5, IFNAR1, TNFSF10, USP21, PPIA, CHMP4B, VDAC3, CHMP4A, PYCARD, BAX, SPATA2, CHMP7, IFNGR1, STAT4, GLUD1, BCL2, RIPK1

Column: Table1.xlsx-Table_1-Unnamed_6
Genes (87): PROM2, MAP1LC3C, SAT1, ACSL3, BACH1, ZEB1, CISD1, CP, GPX4, FTL, OTUB1, G6PD, PTGS2, MAP1LC3B, AKR1C1, CRYAB, AIFM2, MAP1LC3A, HSBP1, FDFT1, HMGCR, TF, GLS2, STEAP3, HMOX1, PHKG2, ACSL6, CARS1, ATG7, CBS, ALOX15, FANCD2, SLC39A8, FTH1, GOT1, SLC11A2, ACSL4, ALOX12, EMC2, GCLC, NQO1, DPP4, ACO1, CD44, FADS2, VDAC2, AKR1C3, VDAC3, ABCC1, GSS, NCOA4, SAT2, SLC7A11, ATG5, FTMT, SLC3A2, AKR1C2, NFS1, KEAP1, MT1G, TP53, CHAC1, SLC1A5, CS, NFE2L2, PCBP2, TFRC, PCBP1, LPCAT3, HSPB1, ATP5MC3, SLC39A14, IREB2, SQLE, ALOX5, PGD, ACSL5, NOX1, CYBB, SLC40A1, RPL8, ACSL1, PEBP1, PRNP, ACACA, GCLM, ACSF2

Column: Table1.xlsx-Table_1-Unnamed_7
Genes (47): PDHB, LIAS, SLC31A2, MTF1, LIPT1, ATP7B, GCSH, GLS, SOD1, COX11, TYR, ULK2, DLD, MT2A, SCO2, VEGFA, DLAT, AOC3, MT-CO1, MAP2K1, MT-CO2, ULK1, ATOX1, UBE2D3, MAP2K2, UBE2D4, LOXL2, SLC31A1, SLC25A3, COX17, UBE2D1, SCO1, CDKN2A, CCL8, ATP7A, PDK1, H3C1, UBE2D2, PDE3B, FDX1, CP, MT1A, CD274, COA6, PDHA1, DBH, CCS

Column: Table1.xlsx-Table_1-Unnamed_8
Genes (21): DIAPH1, BECN1, ATG5, CDC42, LPAR2, MRTFA, TP53, CTNNA1, MYH14, CYBB, GZMB, TNFSF10, RHOA, ATG7, MTOR, UVRAG, RUBCN, EZR, CDH1, RNF146, MAP1LC3A

Column: Table1.xlsx-Table_1-Unnamed_9; Table1.xlsx-Table_2-Unnamed_9
Genes (23): FEN1, RAB33A, CUL4A, NAMPT, ADPRS, MAPK8, PTEN, RNF146, GPX4, SQSTM1, ESR2, DCAF10, DDB1, DIABLO, OTUD1, AIFM1, RIPK1, ESR1, MCL1, TOMM20, PARP1, AIMP2, CAST

Column: Table1.xlsx-Table_1-Unnamed_10
Genes (7): ELANE, PADI4, SLC8A1, MMP1, MIA, CAMP, MPO

Column: Table1.xlsx-Table_1-Unnamed_11
Genes (6): CHUK, CA9, RELA, IKBKG, IKBKB, NFKB1

Column: Table1.xlsx-Table_1-Unnamed_13; Table1.xlsx-Table_2-Unnamed_13
Genes (10): NCKAP1, RPN1, NDUFA11, SLC7A11, OXSM, GYS1, NDUFS1, LRPPRC, NUBPL, SLC3A2

Column: Table1.xlsx-Table_1-Unnamed_14; Table1.xlsx-Table_2-Unnamed_14
Genes (494): FAS, PTCH1, IL2RA, HAVCR2, CHAT, FBXW7, NUMA1, ADAM10, TNFRSF8, GZMB, KLRK1, TP53, VIP, CDKN2A, CXCL10, NEDD9, DDX3X, SRC, TBK1, CD274, ERBB4, BECN1, CD4, AURKA, CD40LG, FH, SOD2, CD46, NEUROD1, MAPK3, CSF3, PMS2, ITGB1, SLC4A1, HMGB1, SELE, LMNA, TLR3, E2F1, HIF1A, MKI67, FCGR2B, KIR2DL3, IL2, THBS1, CASP6, MAP2, CTNNB1, GPC3, TRB, FOS, FGF2, PIK3CA, CD79A, CXCL8, CDKN3, PCNA, CD209, MYCN, BIRC5, FGFR1, CD44, IDH1, CD68, RIPK1, IL15, F2, JUN, CD69, MAPK1, NCAM1, FHIT, TNFRSF1A, CREB1, CD86, CDK6, HLA-A, CCR6, PARD3, HSPA4, ITGAV, BAD, ICAM1, TGM2, FGFR2, NFATC1, TLX1, TNFRSF10A, CYCS, STK11, BMP6, IFNA1, CYP1A1, PDCD1LG2, NR3C1, AHR, MIF, FOXP3, NFATC2, TNFRSF10D, CCR7, MPL, CD79B, CACNA1A, POLE, PTPN11, BRAF, TGFB2, GFAP, TNFRSF1B, HLA-C, ICOSLG, CLU, CD3E, AREG, CD59, IRF4, BAK1, HSPA5, HLA-DRB1, BRCA1, GATA4, CEACAM6, CASP1, KCNH2, CASP9, PLA2G6, MPO, CDKN1A, CHGA, TGFBR2, ARID1A, IL13, NFKB1, HSPD1, PRF1, TTR, CD40, VWF, IL5, DSE, IL2RB, HGF, SOX2, P2RX7, CCL3, TOP2A, MITF, NTRK3, CCL2, KRAS, CASP3, TYR, POU5F1, STAT5A, CIITA, TIMP1, FGFR4, TERT, RAC1, PRKCA, KIR2DL1, NGF, IL4, LGALS1, MYD88, SYK, SST, BMP2, SCN5A, FCGR3A, WT1, HLA-DPB1, BCR, ALB, NRAS, CSF2, TF, IL11, PROM1, FASLG, ATRX, MSN, APOB, NFE2L2, PDCD1, HMOX1, HLA-DQB1, RPS27A, NLRP3, CD247, SELP, VCAM1, ING1, SHC1, VIM, ERBB2, NOTCH2, IFNB1, TNF, IL10, PVR, ICOS, CR2, EPCAM, HSPB1, TGFB1, BAX, RHD, AFP, CALR, TLR4, CAT, INS, CASP7, MBP, JAK2, CCND1, IL7, THBD, HSPA8, VDR, ABCG2, CD28, PTEN, MMP14, BCL2, CSF1R, PARP1, TLR7, TLR2, RET, KRT8, CD38, GLB1, CD47, FLT3, CREBBP, IGF1R, PRKDC, EGR1, IL1B, TNFRSF10B, IGF1, THPO, SERPINE1, GATA2, BCAP31, CD81, FUS, CTSD, CXCL12, IL12B, SOX9, SNCA, ELANE, MMP1, EGF, HSP90AA1, PARK7, CD70, HSPG2, GNAS, SMN1, ANPEP, BRD4, ALPP, NANOG, APC, MYH9, HRAS, STAT3, MCL1, PDGFB, SPP1, CXADR, ITGA2B, IL3, TNFRSF11A, CALM3, BSG, ITGA2, TSC1, IL18, BGLAP, ITGAL, B2M, GSK3B, FYN, PDGFRA, EIF2AK3, CD80, GBA1, HLA-G, PIK3R1, PTPN22, BCL2L1, ABCC1, BRCA2, NPM1, TXN, CD8A, VEGFA, SEMA3A, GRN, EPAS1, THY1, CYP2A6, CXCR4, ANXA1, FN1, PNP, BID, PLAUR, TGFA, LEPR, SELL, MUC1, HFE, NFKBIA, ATM, ERBB3, PLAU, ETS1, FGF1, MME, TH, PTHLH, BAP1, VTCN1, ROS1, ANXA5, KITLG, HLA-B, LHCGR, C11orf65, CEACAM5, CR1, CD33, EGFR, LTA, IL21, TRD, RELA, BIRC2, XRCC6, G6PD, STAT1, TET2, CEACAM1, ABL1, CTLA4, NRG1, SMARCA4, TNFSF11, F3, BMI1, ATR, ITGAM, ITGB2, ABCB1, IL6, HDAC9, MYLK, SCN4A, H2AX, EPO, ANXA2, GAPDH, VCP, CD99, KRT19, PDX1, MLH1, F5, LEP, MSH6, MDM2, ITGA6, CDH1, CCR5, MUC4, TNFSF10, XIAP, MAPT, TFRC, JAK1, IFNG, NTRK1, MTOR, TRG, CEP85L, BTK, CTNNA1, KIT, MMP9, CALCA, TJP1, BMP4, MMP2, ELN, CD2, ACE, CD34, PDPN, CXCR3, CD27, ALCAM, CEACAM3, BCL6, BIRC3, AKT1, FGFR3, CSF1, CD36, VHL, TNFSF13B, CP, NES, SERPINA3, EPHA2, APP, MYL2, DPP4, KDR, GRP, CAV1, ITGA4, CFLAR, MAPK8, TP63, MMP3, CD22, CD14, HBG1, NTRK2, PRKCB, ANTXR2, CCL5, NOS2, TSC2, SOD1, ENO2, TTN, IL4R, NT5E, CASP8, DNMT3A, ENG, RB1, CA9, CDK4, CALM2, C3, CD19, TCL1A, PSAP, MAPK14, RIPK3, CALM1, MS4A1, PTGS2, IRF1, CCND2, MYC, PSCA, CDK1, COL2A1, IDO1, ITGB3, TP73, AGER, PLAT, FANCD2, LIG4, IL17A, ALK, XRCC5, KLF4, SP1, TNFRSF10C, ANK2, NECTIN1, TRA, ITGB4, S100B, IGH, ADA, PPARG, TRAF6, IL1A, IL6ST, NGFR, CD55

Column: Table1.xlsx-Table_1-Unnamed_15; Table1.xlsx-Table_2-Unnamed_15
Genes (27): ITGB1, SNAI2, CRYBA1, TLE1, E2F1, TSC2, MTOR, ITGA5, MCL1, CEACAM5, STK11, BRMS1, NTRK2, IKBKG, CHEK2, NOTCH1, PTRH2, PTK2, CEACAM6, SRC, AKT1, DAPK2, PIK3CA, MAP3K7, BCL2, PDK4, CAV1

Column: Table1.xlsx-Table_2-Supplementary_Table_1_The_information_of_1628_genes_related_to_RCD
Genes (266): PRKD1, BCL2, NGFR, HYOU1, MMP1, STAT5B, PJVK, AKR1C1, VNN1, UFC1, DCN, ATP6V1C2, CDK5, CP, ACSL1, TIMP3, SLC7A11, MAEL, GFAP, CA9, ACKR3, BRCA2, ICAM1, PDX1, CD3E, EDA2R, PINK1, YWHAZ, MAPK15, ATP6V0D2, FASLG, MAP1LC3C, TNF, GDNF, PRELID1, SERPINE1, MMP9, MSH6, FOXK2, ITPR1, CD38, S100A8, AIM2, BNIP3L, SYNPO2, CDKN2A, PARP1, LCK, HMGB2, SSTR3, LRRK2, BAK1, LEP, ACER2, CDKN2D, IGF1, FNIP2, PTEN, DAPK1, FANCD2, PPP2R1B, TNFRSF12A, LGALS12, CHAC1, PMAIP1, MIA, ATP6V0B, TRIML1, IRF1, FGB, DPP4, CHMP4C, ELANE, CDK5R1, PPP1R15A, TFRC, FGF10, ERN2, TMC8, AKR1C2, PRKDC, ZBP1, G0S2, TNFSF12, LAMTOR2, GFRAL, SLC40A1, DDIAS, FGG, NLRP2, IL20RA, GPER1, IL18, IL33, TLR3, FGA, IL19, IFI6, INHBB, TP63, ATP2A1, JUN, TERT, E2F1, COL2A1, PPIF, RETREG1, BMP4, HSPB8, EPO, MTCL1, RUFY4, IL6, FADS2, FYCO1, TRIM65, CASP5, IL1A, CSF2, HGF, NLRP7, MSH2, CAV1, ENO1, ATG2B, PDK2, MAZ, KDR, PIM2, ACO1, PLAUR, ACSL6, CAMP, EYA1, BCL2L14, CX3CR1, SNCA, FEZ1, CD24, TRIB3, NME5, STAT1, HTR2B, E2F2, GATA4, HRK, SQLE, POU4F2, AGT, TFDP1, BRSK2, MT1G, CD5, ADRA1A, TPCN1, CXCL12, CHEK2, FGFR3, CYP1B1, KLHL3, FGFR1, MTCL3, MAPT, RIPK2, BRCA1, TRAF2, P4HB, CTSC, PRKN, IL4, TRIML2, NR4A2, ATF3, NOD2, CCK, JAK3, LACRT, GSDMC, GAPDH, FTMT, NOC2L, CASP12, AVP, ZEB1, TFPT, TMEM161A, IFNG, PGAM5, IKBKE, UCHL1, AR, GZMB, PTGIS, ERO1A, AIFM2, STAT5A, PAK5, ADRB2, MAPK8IP2, LEPR, BDKRB2, TLR4, BMF, DDIT4, RTKN2, ITM2C, ORMDL3, AKR1C3, FOXO1, SESN1, SCG2, DAP3, CX3CL1, VPS13C, MLLT11, NANOS3, BCL2A1, ZSWIM2, PPP1CA, BAX, POU4F1, SHARPIN, TP53BP2, TMEM150C, SRC, SST, PIK3R1, INHBA, LAMP3, MIF, FZD9, PIK3R2, BOK, ACSF2, CYCS, MAGEA3, CBS, PYCARD, SRPX, MUC1, IFNB1, IFI27, SFN, SHH, PDCD5, CD27, S100A9, STBD1, DEPP1, CRYAB, UBQLN4, SCRT2, SCN2A, UNC5B, GGCT, AIRE, TSPO, TMEM14A, BCL2L10, RNF186, BCL2L2, BCL2L12, ATP2A3, MT3, MELK, AGTR2

Column: Table1.xlsx-Table_2-Unnamed_7
Genes (46): LIAS, UBE2D3, DLD, ATOX1, UBE2D1, MT2A, TYR, CP, PDHB, DLAT, COA6, UBE2D2, GLS, ATP7B, COX17, PDE3B, VEGFA, SLC31A1, SLC31A2, SCO1, MT-CO1, LIPT1, AOC3, CDKN2A, CCS, SLC25A3, PDHA1, SOD1, MAP2K2, MT1A, FDX1, ULK1, MTF1, MAP2K1, DBH, SCO2, PDK1, ULK2, H3C1, UBE2D4, LOXL2, ATP7A, COX11, CD274, CCL8, MT-CO2

Column: Table1.xlsx-Table_2-Unnamed_8
Genes (18): DIAPH1, EZR, MAP1LC3A, CDH1, UVRAG, CYBB, RUBCN, GZMB, RHOA, LPAR2, CDC42, TNFSF10, ATG5, MRTFA, RNF146, MTOR, TP53, BECN1

Column: Table2.xlsx-Supplementary_Table_2-Unnamed_1
Genes (49): CYLD, IPMK, TBK1, TYRO3, OGT, RIPK3, MIB2, IKBKE, CXCL8, TNFAIP3, CHUK, CXCL1, IKBKB, BCL2, IPPK, TRAF2, PPM1B, RIPK1, MERTK, TLR4, CFLAR, BIRC3, HSP90AA1, BECN1, IFNGR1, FADD, ZBP1, PELI1, NR2C2, AURKA, ADAR, HSPA1A, ZFP91, USP22, NDRG2, STUB1, TLR3, XIAP, FAS, CASP8, MLKL, PRKN, TRADD, DIABLO, AXL, ITPK1, GSK3B, EZH2, EIF2AK2

Column: Table2.xlsx-Supplementary_Table_5-Supplementary_Table_5_Differentially_expressed_genes_DEGs_between_clusters
Genes (984): MMP2, PHLDA3, TMEM47, CSPG4, CXCL12, TLR7, NEGR1, FAT4, NPTXR, MMRN2, STON1, GFOD1, SMPX, CCN1, TCF4, CLIC4, LEPR, DSEL, SSBP2, MEIS1, GINS2, ATP1A2, VAT1L, CACNA2D1, SORBS2, PLAC9, DMBT1, REEP2, C1R, SGCA, CX3CR1, MRGPRF, FRMD6, ZNF521, PCOLCE, GLIPR1, CDC42EP3, BHLHE22, COL4A4, RGMA, EML1, KCNE4, CCDC69, JPH2, PDZRN3, PDZRN4, SLITRK6, MOXD1, AMOTL1, ITPR1, DOK5, SLC9A9, TMEM200B, CFL2, GAP43, TUBB6, WNT2B, CHRDL2, SYNC, PRKAA2, CNN1, NPR3, P4HA3, DHRS2, CHRNA3, SRPX, PI15, FCER1A, KCNMA1, PARVA, MID2, SGCD, SEMA3G, ROR2, SSPN, FOXF2, CCKAR, MYOM1, CST2, CTSG, LPP, PLCL1, MSRB3, PREX2, FGFR1, SMYD1, SNAI2, PDK4, IL24, ITGA9, THBS4, RNLS, AMH, SPOCK1, SCN1B, NIBAN3, CPXM2, PLIN1, LUM, CYTL1, PRUNE2, SCARF2, SMIM10, KLF9, DSG1, IGFBP4, SORCS2, PDE7B, KCNJ8, GRB7, CD109, RDM1, TMEM252, SCN4B, CXCL3, NXN, CPXM1, NEK2, SCUBE2, COL12A1, SAMD4A, ADAMTS8, WWTR1, PLA2G4C, PTGIR, PRELP, TMEM74B, HOXA4, IGFBP5, AMIGO2, ZIC5, TMOD1, MYOC, GINS1, CASQ2, WNT9A, CLMP, COL1A1, DACT1, PAMR1, FAM107A, SYNGR4, ERBB2, RGMB, VSTM2L, ITGA7, SCARA5, MEDAG, MGP, SCUBE1, DUSP9, TCEAL2, MICU3, IL17C, GEM, DCN, ZNF853, CLEC3B, CES3, SYNPO2, ATP1B2, ZNF423, AFF3, TSC22D3, GUCY1B1, RGS5, NR2F1, FAM229B, INMT, PLSCR4, PER1, DIXDC1, FABP4, GYPC, JAM2, KLHL5, MIEN1, SFTPD, CILP2, FILIP1L, RASGRP2, MPO, INAFM2, C3orf70, PBX3, SERPINE1, C1QTNF2, F8, ILK, SRCIN1, HGF, LDB3, NXPH3, ACTN1, ALDH1A3, DCLK1, THBS2, MLXIPL, TWIST2, LTBP3, PCDHB7, MRAS, BARX1, CNR1, PTGER1, NBEA, TLX1, CNFN, CCDC9B, ADH1A, CCN2, HMCN1, COPZ2, CACNB2, PRRG3, TCF21, FOLR2, TIMP2, NDN, PAGE2B, CYP7B1, THSD7A, ANTXR2, ALOX12B, KCNK3, VASN, NOX1, GLRB, COL9A2, FGF7, AXL, CARTPT, DLC1, PRTN3, GAD1, POPDC2, BOC, HSPB7, COL4A5, CNTNAP1, GRIK5, SNORC, CALD1, TNC, RNF180, GPBAR1, TSPAN11, INHBA, CALHM5, SLC8A1, CBX7, EDNRA, TGFB2, TGFBI, C3orf18, HES6, ZBTB20, ARHGEF25, PLPP7, HACD1, OLFML1, CMTM3, TSPAN9, GNAO1, SFRP4, ARHGEF39, THY1, CDC25A, PSAT1, GREM2, SLC22A17, PRKD1, ARRDC5, FGF2, CAND2, DIPK2B, ELN, IGFBP6, ZEB1, C8orf88, SLC45A1, JUP, EHD2, CAV1, PDGFRA, NTN1, TSPAN2, S1PR3, DNAJB5, MKX, BCHE, RNF150, THBS1, ECM2, STUM, CRISPLD1, RBMS3, DYNC1I1, ASPN, GALNT17, HSPB8, SOX17, PI16, SELP, EFNA3, SMOC2, SHISAL1, RRAD, SOBP, SHE, PDE2A, F13A1, PALM, GAPT, EFEMP2, SPARCL1, POLQ, CDH11, ESCO2, HOXA9, FAM110B, CCL21, OGN, GGT5, LAMP5, GFPT2, SPON1, TMEM35A, SERPINF1, LTBP1, SCTR, FGF10, ORM2, LRRC10B, FNDC5, ZNF385B, PRKCB, C4A, LAMA2, NTM, FLRT2, AHNAK2, TTLL7, CLIP4, COL14A1, TUB, TRIM40, ORC6, MMRN1, ANTXR1, NLGN2, COL6A3, CYSLTR1, FBLN1, HOXC13, HAND2, CACNA1C, MYOCD, GLT8D2, GJC1, GGTA1, SHISA3, NIPAL4, PENK, PDE1A, CRLF1, SCN7A, MAD2L1, ZFPM2, ACTL8, AURKA, RGS4, SVIL, FGL2, RGS9, MMP11, ADAMTSL1, MS4A2, RASSF8, CCN4, TMEM119, UNC93A, NACAD, ISL1, GOLT1A, OLFML2B, ASB2, TRIP13, CNRIP1, FRZB, ITPKB, ITIH5, CD1C, NNMT, BMP3, CCNA2, PLA2G5, ISLR, FYCO1, ITGA11, SIX3, CSRP1, LINGO3, CHRM2, TYRP1, LSAMP, RECK, BHMT2, CLEC11A, CTSK, SYNM, YBX2, C7, EBF3, ANGPTL2, DPYSL3, FAM13C, RBPMS2, C16orf89, PTX3, MYH11, HTR2B, DNAAF9, FLNC, ENOX1, PAPLN, GPX3, RCAN2, TIMP3, SPARC, SETBP1, POU6F1, PLIN4, CENPE, PGM5, SELENOM, BGN, PCDHB4, TUBA1A, ECRG4, TNN, AEBP1, PTGFR, MEF2C, GUCY1A1, BRME1, GREM1, FNDC1, CDCA8, GLIS2, BNC2, LRCH2, GSDMB, SORBS1, MPDZ, PRICKLE1, ZDHHC11, ST6GALNAC5, ITGA8, LRRC32, MXRA8, PKD2, GRP, LMO3, CYP1B1, ANXA6, NCAPG, VSTM4, HMMR, PDLIM4, RNF217, DDR2, ATOH8, HMCN2, SFRP1, PRSS23, PAPPA, SPEG, PCP4L1, MAPK10, APOD, GNB4, TNS1, SLC24A3, CYRIA, PCDHGA12, DCHS1, TROAP, FHL5, DZIP1, DMPK, FN1, ISLR2, MMP7, EFS, PRDM8, EPHA7, AKAP12, PROX1, CD36, VCAN, UBE2T, NFATC4, PRKN, SERPING1, CLIP3, GAS7, PKIA, HOXB13, AURKB, RUNX1T1, FAM180A, HOPX, IL6, PNCK, PKIG, PRICKLE2, HACD4, DCLK2, ADAMTS10, ARHGAP31, HSD17B6, RECQL4, VGLL3, TIPE3, WSCD2, GPER1, CCNE1, C14orf132, HSPB6, CNTN1, C11orf96, HIC1, GLI2, PLAAT5, LRRK2, NXPH4, LTBP2, ALDH1B1, CDO1, BIRC5, RBPMS, TRPC1, MFAP4, GPC6, PCSK9, RASD2, KANK2, SYDE1, CSDC2, NMUR1, QRSL1, TMTC1, PTN, CBX6, EMX1, CCDC80, MSC, PODN, ABI3BP, SPDYC, SH3BP5, GSTM5, TTK, AKAP6, HSD11B1, GHR, NUF2, COL4A2, NCAM1, ACKR1, RAD54L, FOXS1, ISM1, ZSCAN18, RHOB, COL15A1, CILP, TNS2, ACTA2, COLEC12, HAS1, CNTN4, PDGFRB, COL8A1, COL3A1, AKT3, EME1, AOX1, TMEM255A, SOD3, BAG2, ITGA1, SIGLEC6, PODNL1, FBXO32, NPR1, CYBRD1, ADAMTSL4, MYB, PBK, OLFML3, PDLIM3, CAVIN1, TTC28, LYVE1, JAM3, FHOD3, HSPA2, PLPP4, TSPAN18, GPR87, RHOJ, RASL12, PSD, ACTC1, LPAR1, LGI2, NIBAN1, FAM110D, ANXA8, C1QTNF7, RERG, COL1A2, GALNT15, ANK2, MORN5, SLIT3, PRG4, TEK, IGF1, SOX14, ADAMTSL3, NHSL2, SH3RF3, RETN, PMP22, DKK3, PPP1R12B, MAP6, SYNE1, CELF2, FAP, RARRES2, GPR68, CCL11, LAMA4, MCM10, ATP8B2, F2RL3, ARHGEF17, AOC3, ESPL1, TAC1, COL5A1, ASCL2, PPP1R3C, GXYLT2, COL6A2, DTNA, FOXF1, FOXC2, DIO2, LGALS1, TCEAL7, IL1R1, APBB1, IRAG1, AZU1, GPR15, COL16A1, CALB2, NAP1L3, P2RY14, DMBX1, TGFB1I1, MAMDC2, MCAM, COL8A2, FLNA, ZEB2, FMO1, F12, CRISPLD2, NACC2, TPM1, ADGRA2, NRXN2, HTRA3, PIP4P2, ADAM33, CPE, TENT5B, SUSD5, PDZD4, MAP1B, NPTX2, BAMBI, FHL1, TMEM130, NFASC, MAGEE1, HEYL, TPM2, FXYD6, FAXDC2, NPIPB15, RBM24, RUMY4, CLEC10A, NRXN3, RBBP8NL, TGFBR3, PPP1R1B, PLXDC2, NLGN4Y, MTFR2, PDE3A, TICRR, STARD9, KCNH2, PHLDB2, PALMD, VIP, DENND5A, PDPN, EPHA3, PTGER3, CADM3, PDE5A, BICC1, E2F2, SAMD11, LOXL4, BUB1B, SYNDIG1, NCS1, HLF, CLDN5, MARVELD1, GLDC, SNCG, SMAD9, NRP2, SSC5D, PCDHGB7, DACT3, ASB5, KCND1, VCX, ARHGEF26, DAAM2, AMBP, CTF1, LHFPL6, MEOX1, ZNF695, CCL20, LAYN, DES, STEAP4, CDC6, SAPCD2, PPP1R14A, SH3BGR, SCARA3, SHISAL2A, PHLDB1, PDLIM7, GPM6B, EMILIN1, COL10A1, LRRN4CL, PHYHIP, TERT, SYNPO, PCSK1, CAV2, TOP2A, TNXB, IGFBP7, FEZ1, NEXN, ALPI, CGB5, CDON, S100A7, CCL19, SIX2, CHRDL1, LMOD1, LONRF2, ARMCX1, GHRL, DKK2, LCN12, PCBP3, GGH, MYL9, SBSPON, RAB9B, FILIP1, WFDC1, PLXNA4, PLN, PDGFRL, NLGN3, PTGIS, PHYHD1, ACTA1, GLI1, SVEP1, PCDHGC3, KATNAL1, CACNA1H, SCRG1, MN1, NKX3-2, S1PR1, CASP5, CDCA2, MAP1A, FSTL1, ITGA5, GFRA1, PTCH2, CHST3, CFD, CCDC136, KIRREL1, MAP3K20, ORC1, PLEKHO1, FNBP1, SSTR1, SLC8A2, TENM4, KCNA5, ACTG2, REEP1, CRYAB, ADGRD1, PRKG1, OMD, LGI4, GAS1, EFEMP1, FOXP2, FERMT2, TSHZ3, ANGPTL1, FBXL7, TMEM100, HEG1, PTGDS, LIMS2, ATP2B4, TMEM52, PLPPR4, FAM124A, LRRN2, PYGM, PALLD, CDH17, CAP2, ENTPD8, ZFHX4, FBXL22, STMN2, NNAT, EPM2A, TNFSF12, CHL1, KIAA1755, LZTS1, LDLRAD4, FBN1, ITGBL1, ERG, CST6, COX7A1, FBLN5, ZBTB16, NIPSNAP3B, FCN1, MEOX2, GLI3, DLX4, PTHLH, TAGLN, RAI2, CD207, CPNE7, PRRX1, PRIMA1, HSPG2, RAB31, CPED1, MRC2, TGFB3, LIX1L, SNED1, POPDC1, SPAG5, ABCC2, PRKAR2B, CBX2, SRPX2, LRRC17, SALL2, ZCCHC24, ABCA8, ITGB3, RSPO3, SULF1, RAB23, CPA3, SYT11, RTL8B, ITGB1BP2, SMTN, MYLK, SFRP2, PCDH7, METTL24, CH25H, NR4A3, FMO2, ADAMTS1, TACR2, ABCC9, NOX4, SH3PXD2B, AGTR1, KIF18A, FBLN2, BEX4, MMP19, MFAP5, NPTX1, C1S, KCNMB1, PYGO1, A2M, CENPA, CENPF, SLC2A4, DPT, CC2D2A, BEND5, ELANE, MXRA7, ADH1B, FIBIN, REM1, GNAL, NLRP2, MAN1C1, NPY, GPRASP1, NGFR, BMERB1, EVC, SYPL2, CYS1, PDE1B, ADCY5, GASK1A, COL4A6, SGIP1, ZBTB47, RGS7BP, CAVIN2, PPP1R1A, GSN, ARL4D, MCC, PGAP3, FAM124B, DMD, C1QL1, C4B, SLIT2, RTL5

Column: Table2.xlsx-Supplementary_Table_6-Supplemetary_Table_6_Univariate_Cox-regression_analysis
Genes (123): PDGFRL, NOX4, RBMS3, RASSF8, DLC1, CYP1B1, TIPE3, LUM, CDO1, PER1, PHYHIP, HEYL, OLFML2B, LRCH2, DCN, FAP, BEX4, RGS7BP, NPR3, KCNJ8, ERG, CAV1, FBXL7, CGB5, CYTL1, TCEAL7, VGLL3, THSD7A, E2F2, AKAP12, LAMA2, CNTN4, CPE, ABCC9, GRP, TMTC1, PDGFRA, GLT8D2, VCAN, PAPPA, PRKD1, PRSS23, COLEC12, AKT3, HTRA3, CD36, CC2D2A, PDE1B, PLXDC2, FSTL1, APOD, CST2, MMRN1, ASPN, SNCG, PHLDB2, SORCS2, MYB, FNDC1, FLRT2, SVEP1, RGS4, SPARC, EFEMP1, SELP, ARMCX1, TIMP2, FCN1, GPX3, MMRN2, SNAI2, GGT5, LRRC32, RECK, DYNC1I1, SRPX2, PRICKLE1, FHL5, FIBIN, EFNA3, DCLK1, ZNF521, BICC1, CMTM3, CNTN1, P4HA3, IGFBP7, CTSK, CST6, PDE1A, PYGO1, PDGFRB, SOX14, COL3A1, JAM3, THBS1, ECM2, CD109, BGN, CDH11, FBN1, MCC, SERPINF1, ADAMTS1, NPR1, SERPINE1, MID2, CLIP4, THY1, STEAP4, ANTXR1, EDNRA, LAMA4, NNMT, RNF217, ABCA8, GHR, PLCL1, FRMD6, AMIGO2, AXL, MEOX2, OLFML1

Column: Table2.xlsx-Supplementary_Table_8-Supplementary_Table_8_Differentiallly_expressed_genes_between_NRGPI-high_and_NRGPI-low_risk_groups_in_TCGA_cohort
Genes (118): LMOD1, SPON1, C1S, FHL1, SYNPO2, DPT, EFEMP1, LUM, DDR2, DES, FLNC, TAGLN, TMEM47, PTGDS, IGFBP6, COL14A1, SRPX, CILP, CAV1, ANGPTL2, SERPINE1, CNN1, FSTL1, OGN, FRZB, PLN, PGM5, PI16, ACTA2, C7, FBLN2, FERMT2, SCRG1, ABI3BP, DPYSL3, SMOC2, CRYAB, FBLN1, PRELP, FLNA, DACT3, COL8A1, COL10A1, ISLR, TIMP2, KCNMA1, CRISPLD2, PDLIM3, MYH11, NDN, IGFBP7, RSPO3, THBS1, SERPINF1, TIMP3, MFAP4, CALD1, SULF1, CPXM2, SFRP1, PPP1R14A, C1R, JAM3, GPX3, HSPB6, THBS2, AOC3, FNDC1, TPM2, THBS4, CYP1B1, CCL21, MYL9, TNS1, APOD, GREM1, CYBRD1, FOSB, GAS1, SPOCK1, SPARCL1, IGFBP4, MGP, SLIT2, TCEAL2, SORBS1, MSRB3, RBPMS2, RGMA, RERG, KCNMB1, AEBP1, ACTG2, CCDC80, SOD3, CCL19, MRGPRF, TNC, SFRP4, CHRDL2, CLIP3, HSPB7, EMILIN1, TMEM119, A2M, SFRP2, MFAP5, CPE, PTGIS, HSPB8, COL6A2, SVEP1, PODN, LRRC32, HEYL, BARX1, MYLK, DCN

Column: Table2.xlsx-Supplementary_Table_9-Supplementary_Table_9_miRNA_targets_correlated_with_risk_genes
Genes (10): CNTN1, PLCL1, FCN1, EFNA3, SERPINE1, E2F2, GPX3, GRP, APOD, CYTL1

Column: Table2.xlsx-Supplementary_Table_12-Unnamed_1
Genes (9): EFNA3, GPX3, CYTL1, PLCL1, SERPINE1, APOD, E2F2, CNTN1, FCN1
